Paper: PMC7992977
Gene lists read by software from the paper's tables and supplementary files (Rummagene). Names were converted to human gene symbols, whatever the organism studied; row order is not kept.

Column: fonc-11-636633.nxml--Unnamed_0
Caption: frequently observed in AML, such as FLT3 or TP53 mutations, can also be found (**Table 1**)  Summary of somatic mutations identified in ML–DS samples in addition to the mandatory GATA1s mutationcohesin complexNIPBLRAD21SMC1ASMC3STAG2epigenetic regulatorsBCORDNMT3AEEDEP300EZH2KANSL1KDM6AKMT2CNAT6SUZ12TET2tyrosine kinasesJAK1JAK2JAK3KITMPLPTENPTPRDSH2B3RASNF1NRASPTPN11transcription factorsFLT3MYCRUNX1TP53WT1othersDCAF7DLEC1DHX29PI3KC2APOLESF3B1SRSF2chromosomal aberrationstetrasomy 14tetrasomy 21i(7q)submicroscopic del(8q)submicroscopic del(6q)trisomy 8inv (9)(p11;q12)complex karyotype
Genes (37): BCOR, DCAF7, DHX29, DLEC1, DNMT3A, EED, EP300, EZH2, FLT3, JAK1, JAK2, JAK3, KANSL1, KDM6A, KIT, KMT2C, MPL, MYC, NF1, NIPBL, NRAS, POLE, PTEN, PTPN11, PTPRD, RAD21, RUNX1, SF3B1, SH2B3, SMC1A, SMC3, SRSF2, STAG2, SUZ12, TET2, TP53, WT1
